Gene lists read by software from the paper's tables and supplementary files (Rummagene). Names were converted to human gene symbols, whatever the organism studied; row order is not kept.

Genes (1047): EEF1D AARS1 SF1 UACA RAPGEF1 ILF3 TOP1 FASN WDR75 NEU2 CFL1 NTRK3 MAP1A ZBTB33 TAB2 DSC3 SDC4 MAGI1 CAPZB TWF1 ARFGAP1 SERPINC1 RPL30 DBN1 EIF2A MTCL1 RPL22 N4BP1 PPP1R13L CTPS1 SLC7A5 SFXN1 SYNCRIP CTNND1 CLIC1 TBK1 PAK2 NUDT5 PRDX6 HSPA4 SEC13 FIBCD1 LZTS2 RPS6KA1 SKA3 S100A11 CRK GANAB RPSA RPS7 ANKRD50 NFKB1 UBAP2L RPS27 PDCD6IP RAB39A GGH TALDO1 GPC1 PPIB GART TMED9 MSN RPS23 EDC3 PRDX2 ELAVL1 NONO ITGB5 MAGED2 R3HCC1L BAG3 MTMR6 RBM10 FLNA HLA-C FEN1 TUBA4A STON1 PIP PCLAF CAPZA1 SH3PXD2B PCMT1 XPO1 JCAD CDC42 SACK1G EIF3B MLH1 YES1 ADSL USP5 SEC23A NUCLEOLIN ZC3HAV1 APC SLAIN2 HADHB DLC1 AAK1 RASAL2 IDH1 NOTCH2 PDAP1 RPS4X PLEKHA5 DTNB CLINT1 SPAG5 NACA H1-4 NPEPPS LMCD1 RCC2 MARK2 PLBD1 NFX1 NSFL1C LDHB LMO7 CAT NUDC PPFIA1 SNRNP200 PUF60 CCDC80 GARRE1 TCHP IFT74 CTTN SMAP1 RPS16 PRMT1 SYNPO RPS28 CSDE1 ERCC6L RPS8 RUVBL2 ARGLU1 ITGB1 TRIO HNRNPUL2 PSMA5 CPA4 SH3KBP1 ILDR2 CNOT12 LPXN PGAM1 TP53BP2 STK38 SIPA1 CAV1 EIF1AX CYLD FBF1 SFPQ CNTROB DLG5 EIF4E2 GIGYF1 CCT6A CCDC124 COMMD8 XRCC6 YTHDF1 KPRP ADD1 TBKBP1 UBAP2 RTCB BCL9 CKAP5 ATP2B2 TXNL1 SIRPA SNX1 RPL11 PSMC2 CSE1L SH3D19 AZI2 HSPA1B AKAP8L MYH14 HNRNPDL SLC25A5 S100A14 SMC4 RPS2 MCAM RAI14 CBL EPB41L3 ARHGEF7 RNMT ELOF1 ERC1 TNPO1 ABCF1 SNX9 KIF14 GIT2 GSTP1 ELFN1 OLA1 AP2M1 LGALS1 H2AC14 ACLY ALDH9A1 DARS1 DBNL PDLIM5 GMPS PPP2CA RAC1 VAMP3 USP6NL PSMA7 PACSIN2 ASS1 THUMPD3 XAB2 CEP85 SLITRK4 HAL GCN1 TUBB4B SEC24C VDAC1 EHBP1 DLGAP1 VDAC2 LOX ATP5F1B REPS1 STMN1 PCCA PPP2R5D RPL13 JMJD1C TGM1 IGF2R FN3KRP NDC80 GPRC5A EMD CCDC18 PRRC2C CNOT11 ALOX12B RPS14 MAP4 CEP131 PPP2R2A COPS5 RPS15A ABI1 RPL8 RPAP3 PFKM PEAK1 KHSRP TUBB PABPC1 CENPC S100A9 PGD MRTFB PPL LGALS3 RP9 YWHAE SPATA2 TNRC6B TAGLN IARS1 FKBP4 TPI1 HNRNPH3 S100A8 DDX17 SYNJ1 FGD6 DPYSL2 FBL KRTAP11-1 TREX2 TJP1 ATP1A1 ZCCHC17 MTHFD1 VCP PSMC5 DNMBP SLC2A1 WIPI2 ZNF185 KIF2C XRN2 LATS1 CXADR CLTC DPYSL4 NUP93 TXN EFTUD2 JCHAIN WDCP RPS26 AP2A1 ENO1 VCL YWHAB SF3B1 MCM6 RPL5 HNRNPD TNRC6C PFN2 ATP5F1A FXR1 MRE11 CTNNB1 HDLBP RUSC2 MAP1B DSG2 CDK1 NES DSC1 LACRT PHLDB2 CPSF6 XIAP WASHC2C PTPN11 OFD1 RACK1 HSP90AB1 VASP SH3GL1 STAM STMN2 PLEKHG1 SACK1H TOGARAM1 SULT2B1 PICALM ANKS1A TKT XRCC5 SQSTM1 ANKHD1 PPA1 DDX1 KIRREL1 CLPX DCD HNRNPH1 G6PD PSMD3 PHGDH C1orf35 CBR1 RPS27A PRDX4 MDK TARS1 CPSF3 PCBP2 NFATC2 CIAPIN1 RAPH1 CEP128 DNAJC7 CRIPT KPNB1 EIF5 COPA RPS5 GIGYF2 SEC31A SORBS3 HBB ANXA5 DDOST TRIM29 KIF7 PKM TRIM38 ZNF283 SERPINB7 S100A16 EPB41 SEC61A1 RPS19 MAP7D3 TTF2 KBTBD8 AMIGO2 ARHGAP29 AHCY SERPINB3 PARP1 WAPL RPL37A EFHD2 COL1A2 SMG7 NPLOC4 CAMSAP1 PCNP STAT2 GRIP1 ANXA6 SASS6 GNB1 SWAP70 EIF4A1 TANK SHROOM3 SEC16A AHNAK BAIAP2 PLIN3 LBR SLC16A1 STEAP3 SNTB2 NME1 DDX21 PTPN12 ITSN2 ALDOA RTN4 SYT9 CEP135 PAK4 ABCA1 TNRC6A STRAP BLMH LMNA TBCB NOP56 KRTAP13-2 PPP6R3 RPS13 DHX36 ANXA7 PSMD4 FLNC COPG1 MLLT1 TMED10 APBB1 DCP1A VCPIP1 HSP90AA1 MXRA8 YLPM1 NDRG1 PPP1R9B EPHA2 FARSB CD44 CNOT4 CCT3 EPS15L1 ACTG1 ZDHHC8 TMOD3 ESYT1 FAM171A1 HAUS6 PAICS ASAP1 COL8A1 NECTIN3 GFPT1 DHX15 SPTBN2 NEDD1 NUP155 SH3RF1 LRRC7 SLC3A2 GNAI3 SUB1 RPL12 SPAG9 ATP2A2 TFIP11 RIPK1 TIPRL BLVRA CRIP2 NF2 DAB2 TANC1 SERPINA12 FSCN1 KNL1 ELFN2 SCRIB PSMA6 TUBB6 HNRNPL PTN BABAM1 CEP97 AHNAK2 HNRNPK CC2D1A VIM UBR4 CCT5 RRM1 IVL EGFR HSPH1 MCCC1 TNS1 TACC1 BCAP31 FAM32A SERPINA1 GPI RANGAP1 LPP LRRC45 ACACB SNRPD3 SNAP23 RAN RBM14 DHX9 AGO2 GGCT GEMIN5 HUWE1 DNAJB1 GLI2 HNRNPU LDHA ARG1 BCAR3 HSPB1 LYZ CCSER2 PSMD2 ATXN2L TRRAP SPTAN1 ANXA4 LRRN2 PARVA ECM1 TBC1D5 GAPDH STRN YOD1 STRN4 FUBP3 PAK1IP1 C3 STARD13 LAYN CASKIN2 PRRC2B ARHGAP21 CEP152 RPS3 SHB SSRP1 HNRNPA0 ANXA2 STAT1 ACTR3 CAD XRN1 ARHGAP31 KIF5B DLGAP5 DDX39B COPG2 CHMP2B CYFIP1 PRKCA LAMP1 ENAH SDR16C5 ARHGAP12 CSRP1 RPL35 ENTR1 RPS11 EZR INPPL1 LIMA1 PALLD KRTAP13-1 TNIP1 EIF4G2 UGDH MPHOSPH9 STON2 DVL2 ABI2 RPS29 IFIT5 C2CD4C GPRIN1 HSPA5 DDX6 CNOT1 TUFM WDR20 ALMS1 CRYBG3 RC3H2 TTN CIT DDX5 HNRNPH2 LATS2 NRBF2 LUZP1 CHAF1B TM9SF2 CNN3 AMPD2 SERPINH1 PDLIM4 AGRN GDI2 SPRR2A MYH9 ABRAXAS2 EPS15 NCCRP1 RPS12 HNRNPAB TANC2 EPS8 IRS1 ZYX PCBP1 CRKL MACF1 RPN1 EIF3C H1-0 DSP PDLIM7 MATR3 KANK2 PHLDB1 KIAA1217 EEF1A2 CDV3 UBA52 EVPL OCLN ARF5 BUB3 IQCC CNN2 EIF4H EPB41L1 SRSF3 AGFG1 UBA1 CORO7 MCM2 EIF4G1 HSPD1 SORBS1 TGM3 GPN1 MDH2 TMA16 MSH6 TAGLN2 WBP4 SPEG NECTIN2 PTPN23 WASF2 PGK1 ZCCHC14 RPL23A CCT4 KIAA1671 PNP DVL3 MPRIP PKP4 TCP1 CALML5 RANBP2 KRTAP13-4 APOBEC3B NUP62 YKT6 SERPINB5 PINX1 MAP4K4 PLS3 EIF4B EPB41L5 TFCP2 DCP1B ANKRD17 PPP1R13B EIF3D CEP170 VANGL1 FHOD1 HCFC1 RPS3A NECAP1 PC ACTN1 CORO1B DOK1 PDIA3 WHR1 UBP1 WDR62 RPL17 SERPINB12 EPPK1 PTBP1 GNB2 COL1A1 AZGP1 RPL6 PPP1CC NAT10 RPS10 HP R3HDM1 LIMCH1 ACTN4 TRIP12 JPT2 GAREM2 UTRN PRDX1 GSDMA RAB11FIP5 MKI67 PSMB6 CDC20B YWHAZ STXBP4 STIL CPNE3 HMGN2 TNS2 MAGED1 KCTD14 APOBEC3C IPO7 PTK2 PCM1 IRAK1 HK1 CNP HDAC2 WWOX IDE RARS1 EIF2S3 RUVBL1 CCN1 S100A2 ILK PPP2R3A MYOF CCT7 ARPC4 TMA7 PPIA DSG1 TXNRD1 COL5A1 RPL36AL CCDC50 SND1 BRCC3 KRT18 DPYSL3 RAB7A NUFIP2 TRIM25 SETDB1 PKP2 NCK2 HLCS NUP98 RPL14 TRIP6 NFATC1 SCAMP3 DYNLL2 HNRNPUL1 PRAG1 ABCF3 SCARB1 KIF11 RPL3 HADHA ANLN RELL1 YWHAQ PLEC ANKRD30B FAM91A1 DST COPB1 UQCRC1 SAP30BP ZC3H14 CORO1C HSPA6 SRC MYH1 CTSD GSK3B CTNNAL1 NCK1 PRPF8 SNAP29 ARPC1B ACOT1 LARP1 USP32 MAP4K5 TTK SEC24B PFAS POLD1 MB21D2 TMPO SSR4 DLG1 HSPA9 RGPD3 NFKBIE MCM3 SERBP1 TM9SF3 DYNC1H1 FRG1 LRCH3 CALD1 EIF5B KLC1 DNM1L ACO2 CSPP1 RPL7A CCDC171 RPL18A TNS3 GLUD1 LIMD1 NIBAN2 CD2AP EIF4ENIF1 CCT2 CTNNA1 DHRS2 SMAP2 GIT1 ARHGAP32 RPL18 RPL36A ANXA8L1 EIF3I LIMS1 RBM39 PPFIBP1 BCAR1 NUMBL A2ML1 IGF2BP2 CIP2A ERBIN ARHGAP28 DEFA3 RPL38 PKP1 MFAP2 NCOA2 TGFB1I1 SLC30A1 KIZ SDC2 ARFGAP2 PIK3C2A NUP214 EFNB1 CEP192 PHACTR4 SUGT1 EEF1G NF1 SLC1A5 FABP5 SVIL ANXA1 POF1B S100A7 KPLCE LSR JUP DSTN HMGN4 FERMT2 DTNA SYPL1 ZDHHC5 PRKDC RC3H1 DAB2IP ETF1 SFN RASSF8 RPL27 PRSS3 LASP1 DCTN1 ASNS NEDD9 TBC1D22B FAU HNRNPA2B1 RCC1 AP3B1 PLSCR3 CSNK1A1 EPB41L2 CTSZ ARPIN CCDC6 ACACA LRRC15 ALDH18A1 COPB2 USP9X CTSC SHROOM2 YAP1 TAB1 RPS20 CSTA PFN1 NHSL2 SIPA1L1 HBS1L EEF2 NUMB SLK KPNA2 SBSN CEP55 CSK MISP HNRNPA1 ZNF598 CANX HGS ADAM9 PPIL4 IQGAP1 KHDRBS1 EIF3L KRT6B FAM171B CCNB2 COL5A2 RAB1B SHC1 BUB1B ARHGEF6 PXN HNRNPM FHL1 PARD3 AHCYL1 GEN1 TJP2 LLGL1 CPAP PA2G4 STAT3 CASP14 H2BC13 CCDC85C ATP6V1A RNH1 IST1 RRM2 DDX3X CAPN1 NCAPH COL11A1 TUBB2A CCDC88A CCT8 SEC23IP MCM5 HSPA8 PALM2AKAP2 USP15 G3BP1 ABLIM1 SNTA1 HNRNPR P4HB AFDN CEMIP2 TLN2 EFR3A TENM2 CALR TLN1 FLNB SF3A3 FBN2 SYNRG HNRNPA3 PPP1R18 PDIA6 ELP4 EIF2S1 MAGEA4 HNRNPF USP54 TOP2A
Column: 41467_2026_74001_MOESM4_ESM.xlsx-TNS1_BioID_data-PreyGene

Paper: PMC13396368
